Paper: PMC3788126
Gene lists read by software from the paper's tables and supplementary files (Rummagene). Names were converted to human gene symbols, whatever the organism studied; row order is not kept.

Column: pone.0076629.nxml--Unnamed_0
Caption: investigate if β-aggregation is a property extensive to more members of this protein family (**Table 1**)  Functions, disease associations and representative structures of the analyzed S100 ProteinsS100A2S100A3S100A4S100A6S100A8/A9S100A12S100B
Genes (6): S100A3 S100A12 S100B S100A4 S100A6 S100A2
